Gene lists read by software from the paper's tables and supplementary files (Rummagene). Names were converted to human gene symbols, whatever the organism studied; row order is not kept.

Genes (11): HDAC7, HDAC5, HDAC11, HDAC6, HDAC8, HDAC10, HDAC4, HDAC3, HDAC9, HDAC2, HDAC1
Column: KVIR_16_2495838.nxml-Table_2-Unnamed_0

Genes (840): SQLE, PSMC3, ARHGAP30, STC1, OPN1SW, ELL2, ATP2B1, CCL2, TFRC, MAB21L3, CARS1, CYP51A1, PNLDC1, ISL2, MAMLD1, RASGEF1B, SH2D5, HSP90AB1, RBM11, TBXAS1, STAC, BMP2, MYC, SARS1, SHANK2, SYTL3, BTBD19, SLC19A1, IRAK2, SGPP2, PMCH, PMEPA1, ZFAND5, ETV1, SLC2A6, SELENOK, CSRNP1, MCTP1, FMNL1, LCT, TRIB3, CRLF1, GPR132, DERL3, BAG3, HEATR9, PIMREG, ANGPTL8, SLC1A5, CA12, CCDC134, TRAF1, CFAP45, BEST1, INHBA, BBC3, SESN2, NPR1, GNL3, TNFAIP3, CD163L1, RPP40, DUSP7, EPHA2, SLC35G1, JAKMIP1, SAMD5, MAP4K4, MYO1D, CCL20, NRG1, GFOD1, VSTM5, KRT25, DUSP1, ARHGEF2, FKBP4, NRG2, EIF5, LAT, PRDM16, NFIL3, SLFNL1, CDR2L, SLC35G2, PHGDH, MFSD2A, PTPDC1, FMNL3, HSPA4L, EHBP1L1, CX3CR1, WDR25, WDR74, SLC39A14, PDE1C, ALG12, KLHL21, UNKL, LDHC, TBX2, BIRC3, PIM3, SLC6A9, FHL2, SARM1, FER1L6, FRMD1, ENOX1, CD44, IARS1, ETV4, ENO2, NGFR, DNAH17, KLF4, METAP1D, GRM8, HIP1, IGFN1, NEFL, NHLH1, ASB2, SCNN1B, IFIH1, MID1, CXCL11, LRRC59, EDEM1, ZNF593, IL6, STK40, TNFRSF10B, FTSJ1, BEND7, CSPG4, BCAT1, BYSL, EGR1, CCNB1IP1, ADRM1, PPP2R2C, NAT16, SLCO4C1, TMEM86B, INO80C, LRP4, SLC4A7, SPHK1, PKD1L1, NUFIP1, AK2, HSPA8, ZNF521, POLR3G, GPR3, HBEGF, RASGRF1, NHS, NEURL3, LCN2, GTPBP2, PFKFB3, TNFSF4, COL16A1, EEIG1, ABTB2, GJC2, DNAJA3, RSPH6A, CD82, SLC2A3, IRF8, RFK, HOMER3, UBE2S, ST6GALNAC4, CLDN16, SH3RF3, FASN, SLC38A1, DUSP6, S1PR3, SYNJ2, PABPC1L, ARL5B, RNF152, SLC17A9, SEC11C, RRP12, MMP1, ME1, NSUN2, LIF, DRD5, DIO2, SDF2L1, CCDC85B, CAVIN4, ALOXE3, C5AR1, GDNF, IER3, GDF15, SLC15A2, CREM, CDYL2, IL15RA, FBXO30, BACH2, RHEBL1, VGF, SLC7A1, SNTG1, SC5D, IL33R, SEMA4G, SACK1G, ABTB3, ING1, INSC, MAST4, ULBP3, B3GNT2, POLR1G, SNAP25, SLC20A1, ZC3H12C, MORC1, PRELID3A, JMJD6, BLOC1S2, CRYGC, RAB39A, DHCR7, SLC43A3, CREB5, STX1A, COLEC10, SLCO4A1, MAP1B, FDPS, HIVEP3, MDGA1, SLC66A1, PROKR2, CDK17, BIRC2, APOL2, CLEC19A, ATF3, FAM227B, IL1RN, HMGA1, LARP6, RHBDF2, CACNA1D, CDC42SE1, ADGRL4, IFRD1, ISG20, ETV3L, NOP56, OLFM4, TMPRSS13, FREM1, SERPINH1, MMP17, MYEOV, METTL21A, ANTXR2, NFKBIB, HMOX2, ERMN, OTUB2, TCF7, ICAM1, LURAP1L, CXCL1, CCDC62, ZFAND2A, TBR1, DDX60, ACTRT3, ATF4, KLHL26, PIK3CD, PTX3, ELK3, PSMC4, HNRNPAB, TNFSF15, OCIAD2, SLC33A1, DHCR24, EIF4EBP1, HMGA2, TIGAR, RGS2, GPR55, PPRC1, IL33, TNFAIP6, ZEB1, VGLL2, ZNRD2, KIF21B, FUT1, NOCT, KCNJ11, OASL, MALRD1, CLDN1, PHLDA1, DUSP10, TWIST2, CHST15, SYT4, PMAIP1, HUS1, KBTBD8, GRWD1, RSAD2, PSAT1, SLC12A1, DUSP4, LTB4R, TRPA1, SCN4A, SERTAD1, CPEB2, LRFN5, PRKG1, CTU2, DNAJB1, PHACTR1, TINAGL1, GTPBP4, ACER1, BNC1, P2RY8, ANKRD22, ZFYVE28, RASSF5, SLC12A8, HSPA5, ADAM12, ARPC5L, TNFRSF10A, UAP1, PCDH12, SPRED2, HSP90B1, RRP9, SLC6A15, YARS1, ZBTB7C, PTPRR, GARIN4, SELENOS, DUSP5, INPP5D, RASSF1, TNFRSF12A, SOX9, FTH1, SLC23A2, PANX2, GMPPB, HTRA3, SPRY2, DESI1, EAF2, CCN2, NOL6, CHRDL2, LPO, GNAZ, LYAR, DHX37, TAT, IL36G, COL13A1, HSPA9, HSPH1, BAIAP2, RET, PDIA4, ETV5, SH2B3, E2F7, C2CD2L, DDIT3, NANS, SELPLG, NFKB2, VARS1, TAF1D, MAFF, PLEKHA4, MANF, BHLHA15, ARL4C, F3, PSPH, WDR3, TNFSF9, CEBPG, DNTT, EVA1A, SEMA3A, NFKB1, CALCB, SH3PXD2B, DNHD1, ARHGAP22, UBALD2, SMIM29, DPH2, MMP13, CD274, CHAC1, PNO1, YRDC, RIN1, PPARG, UTP15, STC2, PAPPA, CHST3, KDM6B, NLRC4, SRGAP1, MSC, AFAP1L1, IL11, KCNG3, PHF21B, TMEM156, RDH12, PRR7, CCNJL, ITGA3, BEGAIN, SLC22A4, NAV3, NCR3LG1, FGF21, CPA5, RPF2, HSP90AA1, SPDYA, TET3, TICAM2, PENK, GJB3, DNAJB9, FLI1, ISG15, SLC38A2, TRIM5, PRKCE, LIPH, TNIP1, URB1, SH3RF1, ANXA13, LYPD1, SEC14L2, RASEF, TNF, AREG, CENPM, HIVEP1, IDI1, MCHR1, GADD45A, CDK2AP2, DDIT4, CORO2B, VEGFA, SLC25A22, RAPGEFL1, HERC5, STIP1, NGEF, FRMD7, HRH1, MLPH, VXN, IFIT3, SLC7A5, MYO10, PPP1R3F, SERPINA1, CDC42EP5, CSGALNACT1, UMODL1, ZNF615, AGO2, LMNA, ELAVL3, LAMC2, NEFM, OAS2, LRTM3, ZNF697, NR1D1, TOMM40, NUDT22, COLGALT2, AK5, SRXN1, LSM10, NABP1, TGM4, PNPLA3, ATXN7L2, CKMT2, ADAMDEC1, LRP8, SEMA7A, GCNT3, JUN, TNFRSF9, FAM219A, PDE4B, CRELD2, TRAF3, IRF2BPL, MYBBP1A, SACK1H, PLEK2, ARL13B, UBASH3B, ITGB2, OTOGL, C5AR2, RNF19B, KLF2, MYO16, FXR2, TMEM119, CDC42BPG, NOP2, NFKBIE, LPIN1, VCAM1, FOXC2, CXCL10, MYOG, PALM2AKAP2, HLX, ARAP2, CASP3, NMUR1, RNASE10, NPTX1, AMPD2, DNAJA4, ANXA1, S1PR1, EGR2, TMEM71, PAQR5, KLF6, TNFRSF1B, FERMT3, CCDC70, INHBE, OSR1, CTIF, INAVA, CSF1, PSTPIP2, ATP8A2, RHOBTB2, SLC7A11, MEDAG, TRMT61A, BEAN1, LGR6, G0S2, NFKBIA, ENTPD7, FOSB, CPN2, ANKH, URB2, FOSL1, SPRY4, PPID, GARS1, TNIP2, MVD, SLC5A1, TMEM158, BICD1, TBX3, ZNF114, HECW2, HOXB9, TRIM9, NETO1, EHD4, PSMG3, KIAA0825, PPP1R14B, EPAS1, IL20RB, HIVEP2, LAMA2, MMP9, PCDH1, CLN8, ADAMTS12, CCL7, PTGS2, ERRFI1, SPRED3, IRF2, EGFLAM, NIBAN2, FOXD1, IFIT1, MROH2A, MID1IP1, HS3ST3A1, COL15A1, HTR7, MMP10, ATP10A, ACTA1, IL12A, HERPUD1, INSIG1, NAB2, STK10, MAP3K8, AOC2, MAFG, HSPD1, LYSMD2, HRK, NCF2, NLE1, EHF, PAPSS2, PYCR1, FAM43A, PHLDA2, KCNJ14, FGG, MMP8, RASA3, PTPRB, DDX21, PTPRE, SOX8, IER2, POLR3E, DGKE, ASB5, CLDN4, NLRP12, NRIP3, CALB2, TLE3, MARS1, TMA16, GEM, TREM1, WARS1, SHMT2, FOS, GCNT2, TP53AIP1, EIF1, SLC26A7, N4BP3, LTO1, CKAP2L, IL1A, HMGCR, IFI44, PTPRD, ELOVL6, RPE65, KCTD13, SPP1, CCND1, TUBA1C, ITGAX, FOXN2, CCDC116, STAMBPL1, PLCXD1, KLRC1, PRSS58, ITGA8, FGF7, BCAR3, PPP1R15A, MOCOS, MTHFD2, PLK3, AIM2, HYOU1, TRIM47, WDR89, LIPG, PLEKHG1, HOXC13, SLC15A4, UPP1, MLLT11, TMEM190, FMN1, EEF1AKMT4, PLA2G4C, AOC3, CACNA1A, HMGCS1, RGCC, NT5E, DNAJA1, SHANK1, ERFE, ETS1, CDC42EP1, DHRS2, KRT17, MYO1G, SLC19A2, CDKN1A, KDM7A, TMEM200A, IL18R1, GPRC5D, GDA, OTUD1, FDFT1, CHST11, C3AR1, PITPNM3, SPX, RUMY1, KCNK5, CPM, CXCL6, AKAP17A, OSGIN1, TAF4B, TNC, BDKRB2, BDKRB1, ZC3H8, RRAD, PLA2G4E, DDX49, IMPDH1, SLC25A25, PHF24, PRTFDC1, TRAF4, FASLG, PTCH2, PLXNA2, NTN1, SQSTM1, DDX31, MYH15, MSMO1, SPATA2L, IFIT2, SPTBN5, EGR3, DNAJC3, NAALAD2, FABP5, CXCL8, EBI3, PHC2, PLPP4, MARCHF4, PDGFA, XYLT1, AEN, KCNJ15, SH2D6, EFHD1, FRMD4A, NR4A3, IRS1, BMPER, CYP19A1, CPLX4, XBP1, TSPAN18, CABP5, RND1, KRT2, RTL1, ATAD3A, PDLIM4, EREG, AKAP12, BCAN, DHX58, ELSPBP1, RELT, TCF15, RASGEF1C, TAF1A, SLC3A2, CCL5, FOXI1, PLAUR, MAP2K1, CTPS1, LAT2, STX11, ANO2, SDC1, MEF2C, WDR4, CYP11A1, FAM107B, PREX1, EFCAB5, HEY1, ACOT11, ITGB3, SPSB1, RABGGTB, SLC1A3, RELB, CHORDC1, CEACAM19, SOX15
Column: KVIR_A_2495838_SM2846.xlsx-PPRV_vs_MOCK_UP-GeneSymbol

Genes (872): CLSPN, MCM3, MST1R, NOSTRIN, SLC20A1, ARL4C, TMEM119, PPFIA2, TNFAIP6, TICAM2, NCAPD2, ARHGAP19, PLPP4, SPATA33, KIF23, RRP12, PDE3B, PBK, TCF15, CCDC134, ATAD3A, XRCC3, MMP7, KMT5A, MYEF2, PSME4, EMP2, SPRY4, SLC45A3, DBF4, UBE2C, SEMA5A, TNFRSF9, MMP1, CHAF1A, IL1RN, CCL2, PRR16, PASK, CRELD2, FAM227B, ADAMTS6, PDSS1, STX11, NOP58, CX3CR1, METTL21A, FRMD4B, KIF18A, E2F8, GEM, MCM4, PITPNC1, PHLDA2, SASS6, DNMT3B, IGFLR1, KNTC1, LMNB1, KIF22, BUB3, CDCA7, TREM1, RHBDL3, HMGB1, IL15RA, PTTG1, ATAD5, MCM8, PHF5A, CDC25A, SYTL3, ZCCHC18, SOX8, NPTX1, IFI44, APOB, HS3ST3A1, GDNF, IRF8, HSPA8, INAVA, CABP5, RDH12, DNA2, RFC4, NUP205, CDKN3, POPDC3, RPP14, CHEK1, GPR3, KNL1, ATAD2, PHTF2, EGFLAM, BAZ1A, HSP90AA1, MORC1, NSD2, CKAP2, HEATR9, SNRPB, DDX39A, POLE, TEDC1, ARHGAP22, DDX21, DCK, UBE2T, NUP35, SGO1, SPC25, TLX3, KCNK5, FANCA, BRCA1, NIBAN2, FANCG, RAD54L, NCAPH, DTL, DHRS2, DCDC1, PYCR3, PMEPA1, CKS2, TAT, SMTN, PROKR2, RPE65, SLC38A10, ADAM12, WEE1, CEP76, NUSAP1, ZNF367, EDEM1, DLG2, CHORDC1, SELPLG, CDK1, CCDC150, SLC2A6, NHLH1, MAP2K1, ADAM8, ZNF267, CCDC3, HIGD1B, FEN1, TTF2, E2F2, VGLL2, MAST4, HNRNPAB, EHD4, RPA3, LTBP1, SNRPG, LRTM3, PLEKHA4, PLK3, NCF2, ORC1, FANCB, GABPB1, ANKRD22, METTL3, TUBA1C, SLC25A15, TBXAS1, TRPC7, PKMYT1, CRY1, BMPER, ETV5, NIF3L1, ASPM, FRMD4A, DOK3, INO80C, NOP2, HROB, TRIM47, ALOXE3, POLA1, GTPBP4, TFRC, CD101, PSMD12, MMS22L, ERFE, CDK6, REEP1, CCT6A, CDC20, ANAPC1, SLC7A13, GAS2L3, OPN1SW, RAD51, ARHGAP33, URB2, ASIC3, MCHR1, RECQL4, SORBS1, MKI67, MELK, SYNE4, E2F7, CPLX4, SCLT1, GPR132, CDT1, HMGB3, MYH15, EGR3, ENTPD7, GINS3, FGG, SPSB1, C2CD2L, DDX52, LTA, RAD51AP1, HAUS6, ANO2, CENPI, TONSL, HIPK1, CXCL1, TNNT2, EXO1, MCM2, RELT, SCNN1B, PLA2G4C, ASB5, SPC24, GRPR, ATR, OIP5, LTBP2, NEIL3, FOXM1, DAZAP1, BLM, NCAPG, RUMY1, FAM81A, CEP152, CSGALNACT1, MANF, SAPCD2, GTSE1, ALKBH8, ULBP3, ICAM1, PRAG1, LYAR, MGME1, BDKRB1, KIF15, HNRNPA2B1, RANBP1, DDIAS, POLE3, HASPIN, RAB9B, TEDC2, DNMT1, CHAF1B, MASTL, RRM1, MID1, B3GALT6, AK1, SLC12A1, COLEC10, FANCD2, TCF19, CEMIP2, SDC1, MYBL1, CDCA2, DNHD1, PRKDC, NUF2, LRRC8C, SYNJ2, ABTB3, ERAP2, TMEM97, CCND1, WIF1, NKD1, CYP2C19, SPTBN5, P2RY8, RMI2, GPC6, ANKRD9, PREX1, ARHGEF39, RPA2, NCAPD3, KIF4A, MYBL2, MLLT11, FOSB, GREM2, FER1L6, SNRPA1, CENPE, FOSL1, HIVEP3, LIG1, FST, DEK, CEP135, EFHD1, ANP32E, AOC2, ITPR1, SHCBP1, IL11, KIF2C, CHAC2, BORA, LIN54, COL13A1, MND1, VRK1, NDC80, TBX3, ANLN, NID1, SOX9, DNAJA1, ELL2, CENPQ, HCFC1, PROX2, SLC25A19, DEPDC1B, RRAD, RRP9, SDF2L1, E2F1, EOMES, RDH11, PNN, NUP88, TTK, PNLDC1, DMBX1, OAS2, RFC5, SUV39H1, NEFL, UBE2S, SMC1A, CENPK, IRF2, PSMD1, BARD1, PSRC1, DEPDC1, PMAIP1, TMPO, SAMD5, CDC25C, TICRR, LIF, DNAJC3, FUS, SEC11C, ELK3, FLACC1, LRRC59, PMCH, DPYD, TOP2A, AFF2, COL6A3, MYEOV, DDX11, NIPAL1, MMP10, SLC15A2, EFL1, KIF14, KIF20B, G3BP1, LARP4, PKD1L1, ESM1, RTKN2, CEP85, SERTAD4, PKIA, LDHAL6A, MIS18BP1, SGPP2, HEY1, PPP1R3F, NAV3, LRR1, ITPKA, PHC2, PRPS1, HYCC1, RGCC, PCNA, AXIN2, SLC6A13, SLC25A25, SRRT, CCNE2, NUCLEOLIN, MAD2L1, BRCA2, LAMC2, ING1, EFCAB5, POLE2, INPP5D, NUP107, PCSK1, ZNF114, KLHL29, TMEM156, OSR1, MFSD2A, BPGM, LIN9, PRIM1, NKAIN1, ZNF680, NHS, HMX3, MCM5, RMI1, SMC4, TK1, SRSF1, OPN3, SLC4A7, TGM4, PIMREG, HMGA1, EEF1AKMT4, HYOU1, CENPO, RSPH6A, SELENOO, TNFRSF1B, XYLT1, CHTF18, CCNB2, NUDT1, CENPF, PRR11, XRCC2, CDC6, PLK4, UBALD2, MTFR2, PLA2G4E, VARS1, IL6, PLAU, MAMLD1, PDLIM4, FBXO5, CCNB1, CIT, DESI1, ADM5, BNIPL, NRGN, CDC45, VSTM5, CEP55, FOXN2, C5AR2, KPNA2, ELSPBP1, HLX, HES6, DDX46, DSN1, LRFN5, PAPPA, PPIF, ECT2, PIF1, SLC25A21, KIF20A, TREX2, MCM6, GALNT16, MYO1G, TMPRSS13, ARPC5L, NPR3, CENPH, TRAF1, KIF11, EHF, NCAPG2, TUBB4B, SLC1A3, RFC3, HAUS5, MEX3B, ETV4, LRRC17, CORO1A, NEURL1B, UBE3D, PMFBP1, POLR3G, GDA, SHLD3, PSME2, PAPSS2, LBR, PCLAF, SLC25A48, IL1RAPL1, RAD54B, SPHK1, RTL1, ADAMDEC1, NPBWR1, MXD3, MEST, S1PR3, ACTA1, F3, GMEB1, MCM7, CEP128, TRIM5, TMEM50B, PPRC1, NOP56, SYT4, PXN, SPDL1, TBR1, RND1, GALNT13, SNRPF, NUP93, AURKB, DCLRE1B, C3AR1, SLC43A3, CDCA5, IQGAP3, MKKS, KCNK7, HECW2, CEACAM19, ADAM23, CENPX, NOL6, CPAP, OLFML2B, SLC35F2, MCM10, CXCL8, CDCA3, CCDC77, NEFM, NEDD4, PKN3, SNRPA, MITF, DNTT, EME1, DERL3, ST14, ADGRB3, HAT1, SKA1, COX17, ARL13B, POC1A, MEGF11, MYOG, IRX5, NET1, TMEM200A, NUTM2F, CHST11, CSMD2, TOGARAM2, CDC25B, MCIDAS, SFXN5, POLR1G, PRSS58, STAMBPL1, TOMM40, CENPW, CALCB, ANKH, JAM2, HYLS1, CHRDL2, CCDC73, SLC14A1, GPRIN1, RBP4, RRM2, BHLHA15, GINS2, SLC7A6, PLS1, SLC35G1, ACTRT3, STX1A, CEP192, CD44, PDIA4, ZWINT, CCDC18, OCIAD2, TIMCC, RIPPLY1, WDR62, CENPU, RNF152, ERCC6L, MMP3, STIL, KRT79, POLQ, TYMS, ZNF628, DIO2, CD320, WDR90, MYO1A, SLC19A2, VCAM1, LEPR, DIAPH3, HAUS8, AURKA, KCNJ14, NEMP1, EIF5A, MTHFD1, KNSTRN, IFIT3, TMEM190, SHANK2, DTYMK, LTB4R, KIF18B, ESCO2, PRC1, SLCO3A1, SCN5A, CREB3L4, GMPPB, LRP4, HNRNPH1, SLCO4A1, RNF223, FIGNL1, LAS1L, CCNF, SGO2, TOPBP1, CDK2AP2, TNFAIP3, CDKN2C, MIS18A, CCNA1, NOTCH4, EXOSC2, PHF19, GRWD1, RCC1, ABHD3, HSD11B1, EZH2, SEC24D, SKA3, ATP6V0A4, BEGAIN, CCBE1, SOX2, POU2F2, MROH2A, NDE1, NEB, G0S2, SACK1D, RACGAP1, RHBDL1, RFWD3, CAMKV, RHEBL1, OTUD6B, RUNX2, SERTM1, SPRED2, ORC6, DNAJC9, PABIR2, CDK2, KDM6B, PTHLH, KIFC1, SLC25A22, H2AX, FOXI1, DHCR24, TLNRD1, HMGA2, LCT, BEAN1, TIMELESS, RNASE10, DHX37, CKS1B, ZWILCH, PSMD2, RDM1, UHRF1, TOP1, CENPM, NEK2, STRIP2, HMCN2, MMP9, CIP2A, NEDD1, SMC5, IL33R, AKAP17A, HAUS3, REEP4, WDR4, GCNT2, HTR2A, CRYGS, NXT1, HELLS, PMF1, POLA2, ASF1B, STMN1, LRRC15, PCP4L1, CSRP2, TBC1D31, TP53AIP1, HAUS7, PLXNA2, SHMT1, BIRC2, CENPA, KITLG, HPR, CENPN, TMEM158, RBMX, TPX2, NANS, PLK1, BRIP1, LMNB2, ZNF530, RAD18, DSCC1, DLGAP5, PA2G4, TACC3, DCTPP1, FABP5, PLAUR, ESPL1, MDGA1, PENK, FKBP14, GINS4, PIK3CD, CSRNP1, SELENOK, SLC19A1, CCL5, TRIP13, GEN1, TET3, FLVCR1, DOCK4, BUB1B, CENPL, ITGA8, CENPT, ABCE1, ENC1, RAD51C, CHRM3, FANCI, BIRC5, UNKL, NUP160, WRAP53, TNF, TUBB1, ARHGAP31, SMC2, CKAP2L, IL33, CPN2, DRC10, CDK17, FGF18, KBTBD8, NOLC1, STIP1, HTR7, MIS12, TM4SF4, CCDC163, FMNL3, IL36G, CORO2B, IL17RB, WDHD1, BRICD5, SPAG5, CSE1L, NRTN, CDCA4, ATP1A2, ST3GAL1, PALM2AKAP2, MAP2K3, CRTAM, FMNL1, KRT2, REL, CDCA8, FOXC2, CCNA2, ZGRF1, DHFR, HSP90B1, BUB1, TRPC6, FAM110A, SRSF2, SLC38A2, MMP13, SPATA13, HSPA5, RANGAP1, CCL7, EWSR1, LAT2, PCOLCE2
Column: KVIR_A_2495838_SM2846.xlsx-TMP269_vs_PPRV_DOWN-GeneSymbol

Genes (1760): NMNAT3, UMODL1, LIPH, BICD1, DNAI3, HMGA1, DENND4A, TTC23L, MACC1, GDF9, PBX1, CKAP2L, URB2, RREB1, SAMD5, SLC1A5, KLF2, DNAJB9, ASB5, RASA3, SH3PXD2B, THNSL1, ANKRD34B, KLLN, F11R, MAFF, SLC40A1, GALM, IL33R, GUCA1A, SPNS2, USH1C, ST6GALNAC4, COL4A1, MAST4, PLSCR4, ATF4, CCDC70, KLF6, SLFNL1, ZNF879, GRWD1, CTTNBP2, AHNAK2, UBE2S, CPN2, HS3ST5, IL6, FOXR1, ANTXR2, EGR3, HCFC1R1, EEIG1, CERCAM, UNC5D, IKZF2, ZNF157, CROCC2, LYAR, GAREM1, PENK, EPAS1, MAP3K1, WDR3, IGSF10, PPM1D, ERCC5, CLMN, GASK1B, TENT2, SNX22, FABP5, TENT5D, RORC, TTC21B, TAF4B, KCTD18, HOXA10, SLC22A4, ITIH5, ABTB3, CLTRN, TLCD2, CASR, RHBDF2, COLEC12, TRAM1L1, SOX6, DERL3, NCF4, PNO1, FILIP1L, PHF24, PIK3R5, ESRRG, FXR2, SHROOM3, RHOBTB2, CITED2, GADD45A, CDR2L, FOXRED2, TBR1, DIO2, TICAM2, GUCY1B1, SLC2A2, PDE1C, SPTLC3, ARHGAP8, PNPLA3, SLC44A3, FAM43A, MARCHF4, ANKRD1, STAC, CAMK2D, PMAIP1, DLX4, KRT12, ELSPBP1, POU2AF3, UPP1, SARS1, ANKH, SERPINA4, KCNJ11, HBEGF, DNAJB13, AKAP12, TP53INP1, IL2RG, DCDC2, NSG1, PTGER3, CFAP52, SELENBP1, PHF21B, PRR36, OSGIN1, GRB7, SPNS3, CABP5, SHMT2, SPATA20, SEC14L2, CLSTN3, DNAJC22, SUSD4, IGFBP5, ZDHHC23, IL12A, CAT, BCL2, WDR74, DLG2, UNKL, NR1D1, TFRC, FGFR2, ZNF285, NDRG2, VGLL2, ATP2B4, CYP4F11, PEG10, C3AR1, TCTN2, TMEM156, ZPLD1, HRK, AGO2, CDH16, SPDYA, TMEM150C, RRAD, CHAC1, MCAM, DNAJB1, ATP6V1E2, KRT19, P2RY8, FAM240B, NAV3, CCNJL, TNFRSF10A, IDI1, DDX31, BLNK, TKTL1, KLHDC8B, JMJD6, SFTA2, AK2, SMIM10L2A, INPP5D, IRAK2, SYNPO, RTL9, ALOX12, TMEM37, N4BP3, RDH12, NOP2, RASGEF1B, VWA3B, DRC2, HUS1, IFT140, RASSF5, GJA9, CCL7, SCN1B, FHDC1, BRINP1, ETS1, ATP8B4, DUSP4, IL6R, IL17RD, AQP1, HOXC9, SLC17A1, EGFLAM, NPFFR2, POGLUT2, LEPROT, KIF21B, SLC43A3, PIMREG, C1QL1, PDGFA, APPL2, CPM, FBXO32, DNTT, CCDC30, ALPK2, TRPC5OS, RAB30, HSPH1, LCN2, YPEL1, CCDC24, AUTS2, DACH1, BCAM, RND1, ACAP1, SLC17A9, ELF3, ESYT2, FMN1, ATP8A2, SLC60A1, FZD1, PCDHB13, TBL1X, TENT5B, RASGRF1, RASGRP2, PRSS23, NFIL3, ADAMDEC1, TRAF3, SCN4A, TAF1A, L1CAM, VWA5A, GSDMD, KCNG3, TNFRSF9, SSC5D, TMEM158, MYLK, NFKBIB, BDKRB1, FCHO1, RAB39A, GALNT18, HLX, COL4A2, KBTBD8, PIGR, SLC11A1, ATF3, PRUNE2, MYO1F, STXBP5L, MYO1D, CCDC60, PLCH1, PTPRD, SLC6A16, FOS, SDF2L1, ADAMTS9, LSM10, LRRN4CL, MMP10, EGR1, ROPN1L, SYNGR3, FBXO15, HEATR9, PPRC1, RAPGEFL1, HSD17B11, LRRC32, SDC2, YPEL3, RNF19B, PDE3A, NR2F2, CD82, NCAM2, KRT25, LRIG1, BAIAP3, GPR37, GPRC5D, ANGPTL7, VXN, BHLHA15, EFEMP1, LDB1, PRR7, TBX18, HNMT, ZNF608, SLC46A3, PSPH, GPC5, XYLT1, SLC44A4, CCDC191, FTH1, FRZB, PSMG3, AJUBA, KIAA0825, SLC2A12, TNFRSF12A, TMEM71, ARHGAP30, PIK3R3, ERRFI1, ZBTB12, UTP15, SLC6A15, STC1, ANO7, RASGEF1C, MYH15, PALM2AKAP2, CCDC116, SLFN11, ACSBG2, POLR3G, PLEKHA4, SPRED3, STAP2, CDKN1C, SELPLG, DRC3, EMILIN1, ADAMTSL4, SMTNL2, JUN, HOGA1, HSPA9, FBXO27, SARM1, FGF21, SLC2A11, ASPA, ADAMTS10, MAP2K1, ZNF114, STX1A, EHD4, CROT, ENTPD3, NR4A2, TBX3, CAMKMT, FAM107B, KCNK6, CNN1, IGSF3, EPHA7, MSC, IZUMO4, RCAN2, CDC42SE1, FEZF1, MEI1, PCK1, BMF, GTPBP4, SLC20A1, GARIN4, IL36G, PRKG1, SNTG1, ENO2, RRP12, VSTM5, DISP2, COL13A1, TSNAXIP1, PSMC4, VSIR, LTB4R, LRRC73, MMP17, CCND1, CFAP45, ZBTB8B, KCTD19, STBD1, RRP9, CMYA5, RASL11B, TNIP2, KLHL14, FADS2, CYP1B1, IL1A, NEU1, TET3, MYEOV, FKBP4, KCTD13, MXRA8, PLPPR5, ADHFE1, SC5D, ANXA4, GTPBP2, ERICH6, SLC7A5, TUBA1C, SOD3, DACT3, PDGFRB, CLDN2, CYFIP2, CXXC5, PAIP2B, HS3ST1, PCDH1, MROH2A, MC3R, AS3MT, AOC1, ELK3, PTK2B, ABI3, SPEF1, ING4, ULBP3, ST8SIA1, MAMLD1, ABCC6, MSMO1, CCN5, CYB5R5, CASP3, POLR1G, SMIM10L2B, SYTL2, AK9, FRMD7, MIMS2, DUSP7, FMO4, OCIAD2, FAM111A, DSC2, SLCO4A1, ANGPTL8, RPP40, CHST4, LYNX1, JAK3, TRPA1, AFAP1L1, CYP19A1, SLC18B1, SRXN1, SLC35G2, MYO16, MAOB, JAKMIP1, BYSL, HSD3B7, TLE3, DGKE, LXN, TMT1A, TNC, ARHGEF19, FZD4, MILR1, IL33, WDR89, HRCT1, PDGFD, ZNF221, RGS11, CD44, SLC24A1, TRIM63, NCR3LG1, ZNF615, CFAP54, CCDC134, HSPA12A, GAA, NFKBIA, SLFN12, NFKB1, BMP2K, B3GALT1, SERPINA1, ANKRD22, PPL, SDC1, DEPTOR, ESYT3, VASN, SH2B3, SEMA6C, PIGZ, UBASH3B, FBXO24, OTOGL, CERKL, FCGRT, TP53AIP1, FAM229B, SMPD3, ACBD4, KRT80, PHACTR1, AFAP1L2, SPATA17, ZNF345, BLOC1S2, CSF1, ITGA8, SLC1A3, POLR3E, GRB14, CCDC85B, DNAAF11, SLC43A2, SELENOS, LYPD1, PHGDH, B3GNT4, BDKRB2, NLRP12, PAH, PDCD4, BAIAP2, E2F7, IFRD1, KIF12, BMP8B, STAT1, LURAP1, NPNT, FBXO30, LRP8, GRM8, SPRY4, ACOT11, EMP1, ADGRL4, ELAVL3, DNHD1, ZNF521, ING1, TSPOAP1, IRF2, TPTE2, METTL21C, LDHC, WDR25, TMEM119, GPR3, RANBP3L, THSD7B, CASTOR2, TRPC7, CRELD2, BCAR3, CADM1, MOCOS, RHEBL1, S1PR3, MYO10, MLLT11, NANS, HEY1, RNF43, MN1, HSPA4L, SLC7A11, PDE1A, CRIM1, CCDC121, SESN3, CKMT2, HSPA5, TMEM106A, PANX2, EIF5, PROKR2, ZFAND5, ADAMTS16, PCDHB6, TRPM3, PDGFB, ASAP3, EMID1, FRMD4A, HERC5, HMOX2, PCOLCE, ENTPD7, GPRIN3, ITGB2, HSPA8, ADGRF5, MPPE1, SEC11C, ZSCAN31, TEX38, MPND, PKD1L1, MEF2C, HSP90AB1, SIDT2, TWIST2, ALG12, NEFM, PRICKLE2, TLR5, PEX11G, MVD, ACP5, VARS1, PCP2, DHX37, NOL6, MYORG, MAP1B, ARL5B, IQGAP2, IFIT1, DHRS3, NDNF, MORN5, ANO2, NFKBIZ, PAX6, DAPK2, XKR9, METTL21A, ABLIM1, GGT1, NPTX1, FASN, GJC2, LRP4, SELENOK, MYBBP1A, HRH1, PHLDB1, PHC2, SORCS3, WNT7A, APOA5, CARMIL3, MAFG, MMP19, PDE4B, SYCE3, BAG3, AOC2, OCA2, SOWAHA, RGL1, NOTCH3, SH2D5, SOX18, NAT16, LPAR6, CHAT, TLR3, SLC26A7, IGSF11, TMEM72, MAGEE1, CLDN4, IL15, SLC6A3, NEBL, BIRC3, FMNL1, SNAI2, SPAAR, NETO1, MAMDC2, CLSTN2, ZNF185, MAN1C1, TMPRSS13, DRD5, PIGV, SLC4A7, SOX15, RELL2, GPR156, STX11, DUSP19, KCNN2, SHROOM2, CDC42EP5, CASP5, SLC39A14, UCP2, PREX1, PPARGC1B, TMEM86A, HPGD, TBX10, TBCK, SLC44A2, TMEM150A, LURAP1L, ERN2, TMOD2, WARS1, PLEK2, CLEC19A, NUDT22, SIAE, ATXN7L2, ANO5, ZNF385B, CRLF1, BMP8A, B3GNT7, MAP3K8, PPP1R14B, ZC3H12C, DDX21, TRMT61A, TNXB, SLC38A1, OTUB2, ZNF233, TRIM9, RPE65, ANKRD33B, MID1IP1, MUC22, PLCB4, CD177, NEURL3, ZNF793, ARMH1, TBX2, MMP8, GREM1, EPHA2, FTSJ1, NNMT, GPR55, MAF, YRDC, APOL2, WSCD2, MYC, CHST3, CAVIN4, PPM1L, TMEM139, GDF6, RAP1GAP2, IRF9, ZNF593, TSPAN18, CCDC178, MFSD2A, FOSL1, ZNF709, MLPH, DYNC2LI1, IGFN1, CYP51A1, DNAJC6, TRPM1, PIK3IP1, DENND5B, SERPINA5, PCDH7, ZEB1, BMP4, TNS3, PPP1R15A, LRRC75B, ZBTB44, KCNK5, THSD7A, PRKCE, ITGA1, SMPD1, FOXP3, TENM2, TRIM5, C5AR1, TBXAS1, EHF, MEDAG, ZFHX2, SPTBN5, PTX3, PDLIM4, GDPD2, TAF1D, PATE2, CORO2B, NTN1, MMP15, BCAT1, DHCR7, LRFN5, CTIF, OTUD1, C1QTNF6, FRK, HNRNPAB, XBP1, NLE1, NOX4, ALOXE3, A4GNT, NSUN2, PLIN4, RHOBTB1, STAT4, CFAP206, IGF2BP1, HMCN1, NCCRP1, DHCR24, DHRS2, FZD6, STK40, CXCL8, ERVH48-1, SLC23A2, EHD2, KIF27, SHANK1, FOLR1, LRATD2, ACSM3, CCDC62, INO80C, TCF15, ANO4, SLC33A1, NLRC4, TREM1, KLHL24, HTRA3, TCEANC, B3GNT2, LAMA1, SLC5A9, HOXA13, KLHDC7A, ABCA1, RGS2, PRICKLE4, INSIG1, BBC3, NR4A3, ANXA1, CCR1, SPRED2, PLCXD1, SQSTM1, ABTB2, CCL5, ADAMTS2, ETV5, RBM47, KBTBD11, AEBP1, TNIP1, ZNRD2, CXCL6, DDX60, TMEM234, COQ8A, VWF, KCNJ15, TIMP3, ARHGAP28, STON2, ATOH7, CALCB, ADCY6, SLC28A1, NUAK2, ISL2, HYOU1, TGFB3, HIVEP2, ATP10A, MBNL2, CHST11, FHL2, CHORDC1, HS6ST1, G0S2, NMUR1, KCNMB4, KISS1, ECSCR, HMGCR, RNF152, B3GALT5, HECW2, DUSP1, XYLB, ADAMTS14, DTX4, KCNJ14, NLRC3, JADE1, SPATA2L, LCT, EPHX1, SOX8, TFAP2A, DUSP6, SCTR, CCDC146, KDM6B, ZFAND2A, RAB42, RET, CEBPG, TNF, RIPOR2, UBL3, SPA17, GMPPB, SH3TC2, PHYKPL, LRRC59, OSR2, MALRD1, RNF128, B3GALT4, CLDN1, CCDC148, EIF1, MDH1B, MEGF10, RNASE10, SACK1H, CYS1, AIM2, PLXDC2, ZNF341, RASIP1, MTHFD2, PYCR1, TRAF1, TNFRSF10B, PLA2G4E, ICAM1, NR1H4, XKR8, CDC42BPG, SH2D6, PCDHB12, CORO2A, MORC1, VEPH1, CACNA1A, LARP6, SPX, PFKFB3, AMOT, BIVM, SYTL3, PDK4, CGNL1, NLGN1, ROBO2, TMA16, KLHL26, FOXD1, LRATD1, CDK2AP2, EREG, FCSK, LMNA, ME1, EFNA5, GLT8D2, ARHGAP29, CABCOCO1, IER2, ASTN2, MCF2L, FOXN2, OAS2, INHBA, SLC6A9, DDX49, DDIT4, PTGS2, DNAJC3, PABPC5, CASS4, TMEM107, PPP1R3F, CD274, SEMA3A, PHLPP1, FASLG, PHLDA2, CDNF, PAPSS2, CHRD, NPPB, CADPS2, DUSP10, S1PR1, FAM187A, SUMF1, IL18R1, IL15RA, TMEM190, SLC17A2, GDNF, RASSF1, ZNF846, BCL3, CDC42EP1, PDE5A, HBQ1, SFRP4, DNAAF19, GPR132, HTR7, FBLN5, SYNJ2, FUT1, RERG, ISG15, PLK3, SLC15A2, EDA, PRSS35, ZNF697, BMP3, VCAN, FOSB, SMAD6, MALT1, NAT8, CYP11A1, GPIHBP1, GUCY1A1, CCN3, METAP1D, CCN1, ARHGAP42, PCDHB8, ETV3L, CADM3, AK5, EEF1AKMT4, FOXC2, BMP2, INHBE, DNAJA3, CRYGC, ERBB3, DBNDD1, RFK, IFIT3, SLC19A1, PLA2G4C, PTPRB, KLF4, FER1L6, GPC3, NTN4, PLA2G12A, YARS1, TET1, LRRC31, SUOX, FAM227B, RBM11, TREH, NRXN1, SLC17A4, ATP2B1, PSMC3, B3GNT3, RELB, HIP1, CNN3, SLC25A22, XKR4, COL15A1, FRY, CPLX4, CDKN1A, FOXJ1, KCNH3, SHBG, GFOD1, CRB1, CRISPLD2, ITGB3, FGG, EPHA6, MANSC1, MAP1A, FMNL3, SLC47A2, TMEM91, ITGAL, ESR1, ZBTB47, TIMP2, SSTR3, NAP1L3, NFKB2, PAQR7, BMX, PLEKHH2, C5AR2, AKAP14, ACTRT3, PRDM16, CTU2, LAMC2, IRF2BPL, CASQ2, STARD5, NIPAL2, EDARADD, CYP39A1, VEGFA, EFHD1, A4GALT, ZNF528, ENOX1, CLBA1, SMIM29, INAVA, GABRA5, IARS1, SGPP2, TG, FSCN2, TSPAN10, SESN2, SETD9, LPO, ARHGAP22, NEIL1, COL16A1, RSPH9, EPHX2, LIPC, SALL2, MCTP1, PABPC1L, PGM2L1, CELF5, ADAM10, FOXI1, ANXA13, FRMD1, IGFBP3, KLRC1, SYT10, APOL6, CEBPD, CALB2, ELL2, MMP1, ERV3-1, MYBPH, ZNF514, ATAD3A, LRRN3, MYCN, SPSB1, SLC7A1, PLA2G6, TSC22D1, DNAJA1, ERFE, ID3, INSC, SLC12A1, STAC2, BNC1, CYP17A1, NT5E, IGFBP4, PPARG, HS3ST3A1, KANK1, EIF4EBP1, IFIH1, LYSMD2, SLC66A1, BTBD19, ZFYVE28, MAP2K6, KRT2, NOP56, PON2, MTMR10, CSRNP1, SPIN4, SKIDA1, EDEM1, IL20RB, NAALAD2, PXYLP1, PLXNA2, PRRT1B, TRAF4, LAT, CACNA1D, CACNB4, SCN9A, ADAMTS18, ZMYND12, CEP162, NPR1, FERMT3, DNAI7, LAT2, EFCAB5, NATD1, SLC23A1, LLGL2, GDF15, CXCL12, VASH2, NANOS1, RPS6KA6, PPEF1, SHANK2, NFKBIE, PTPRE, CALR3, RABGGTB, MANF, ARHGAP1, GPRC5B, KANK2, BEGAIN, SLC35G1, NRG1, ALDH1L2, PSTPIP2, SARDH, KCNJ8, IFI44, KNDC1, DNAH17, CCL20, TBC1D2, PDZRN3, CSPG4, SLC22A23, ARPC5L, HECW1, LGR6, FZD2, F8, RSAD2, TIPE1, SPEF2, NHLH1, FAM221B, IMPDH1, NR3C2, ARL13B, PIEZO2, LMO7, TAS1R1, CFAP119, PLPP6, AKAP17A, CA12, CLDN16, ACE2, IFT70A, TAT, GEM, TM7SF2, EBI3, CDYL2, PLB1, PITPNM3, ADRM1, PLAUR, PTPN6, ACP3, DESI1, BCO1, SLC6A6, NEFL, TMEM200A, MMP9, ENO4, BMPER, GAS2, CDKL5, C1RL, ANOS1, TNFSF9, NGEF, FLI1, KRT17, NRG2, LMNTD2, MSLN, RASEF, FGFR3, ZFP14, IQUB, NHS, CFAP65, SLA, ELOVL6, ZNF607, HSP90AA1, ARMH4, EDN2, TRIM17, NRIP3, ERMN, KLHDC9, PER3, MST1, TOMM40, PIK3CD, NYAP1, AKAP3, HABP2, NPY1R, PTPDC1, SH2B2, PRTFDC1, ACR, GCNT2, TRIB3, SH3RF1, IER3, HOMER3, ALPL, EGR2, ZBTB7C, ZDHHC12, WWC1, ZBTB20, CCDC169, SERPING1, PCDH12, SV2A, PNLDC1, EVA1A, VAV1, TMEM240, LACTB2, FGF7, CFB, LGR4, ADAMTS12, ACER1, OTUD7A, PNPLA4, F3, RPL3L, LTO1, RGCC, NME5, MAB21L3, GJB3, TINAGL1, SCD5, SPAG6, OLFM4, ZFHX4, RPS6KA2, ADAM33, GLRA2, AEN, EAF2, PLXNB2, GALNT11, RPF2, CPA5, RBPMS, MID1, ISG20, BGN, URB1, AMPD2, CCN4, NAB2, PRRT4, DRC11, MCHR1, EML6, PPP2R2B, EPB41L4A, NOL4, DAB2, ZC3H8, ARL4C, HSP90B1, ZNF860, SPHK1, BEST1, SOCS3, CXCL1, ADAMTS15, EPB41L4B, PPP2R2C, APPBP2, DCLK1, GNAZ, PSTPIP1, MDGA1, LIPG, NXNL2, SEMA4G, EHBP1L1, VCAM1, UAP1, SNAP25, LGR5, IL11, ETV1, DNAH7, RIMS3, CACHD1, COL26A1, CYGB, SLC29A3, VSX1, HESX1, STAMBPL1, ENOSF1, DHX58, CD24, PMCH, PTCH2, NOTCH1, MYOZ1, TRIM47, ADGRB3, FAM219A, CENPM, PMEL, CEACAM19, PIK3R1, OPN1SW, BEND7, HOXB9, AMIGO1, SOX9, JCHAIN, PMEPA1, CREM, TAF9B, HSPA12B, RNASEL, STC2, VGF, IFIT2, LAMA2, GPX6, GRIN1, DNAJA4, ADAM12, INPP5J, PLPP4, SEMA6A, VWA1, SOS2, SLC25A25, SLC19A2, MCMDC2, PHLDA1, C2CD2L, MXD4, GCNT3, ARSI, RAVER2, NOVA2, PIM3, TMEM130, STIP1, SENP8, ARHGEF2, LHX1, ATP11A, CTPS1, NABP1, GRIN3B, NME9, WDR4, FHOD3, HSPD1, CCL2, SACK1G, AOC3, DHRS12, BEAN1, PPM1H, LRRC7, GDA, RTL5, ANXA8L1, CPEB2, SLC18A3, METTL9, TNFSF4, SAMD15, HERPUD1, SCNN1B, GARS1, SYNE2, SQLE, SLITRK5, CDH3, CXCL10, BIRC2, SIM1, SYT4, MAP1LC3C, NAAA, TNFAIP3, TMEM86B, OGDHL, TCF7, CHRDL2, GNL3, HOXB13, CHST15, ISM1, VAV3, SLC3A2, USP43, SLC5A1, SEZ6, TERB2, TRIM24, CXCL11, KBTBD7, SMAD1, CCNG2, GLIS2, ATP2B3, IRAG2, HMGCS1, DDIT4L, RUMY1, ITGA3, NCF2, SPP1, ARAP2, MYADML2, CD163L1, EPHA4, ZNF551, SERPINH1, SPRY2, ST8SIA4, CD302, CDH6, ARID5B, TMEM64, IRS1, TMTC4, TNFAIP6, SLC2A3, ABHD14B, ZMYM3, PAQR5, CDK17, CBLN3, STK10, CFH, SLCO4C1, CARS1, CREB5, OSR1, OASL, FDPS, SOX7, CDKN2C, PSAT1, KLHL21, WNT2B, CDS1, ELAPOR2, HOXB5, LRTM3, MARS1, MMP13, HIVEP1, AREG, TRABD2B, PRSS58, IGLON5, MYO1G, CCN2, CYP24A1, TSPAN8, RECK, GCNT1, TIGAR, RIN1, ZMIZ1, TNFSF15, MYBPC2, ASB2, CLDN23, PPID, SMAD9, NUFIP1, SAMD11, GJD3, DUSP5, RSPH4A, RSPH6A, DPH2, SH3RF3, BCAN, MAP7, GPR85, GNA14, COL8A1, MYOM2, PRELID3A, KCNT1, SPARC, ACTA1, PDIA4, CD163, COLGALT2, KDM7A, LIF, MYOG, GMCL1, UBALD2, RELT, CNN2, RARB, CFAP184, TNFRSF19, PAPPA, TGM4, CX3CR1, TSHZ1, GPR37L1, BTNL8, LPIN1, RTL1, ZNF503, FYB1, LMO1, SLC2A6, HMGA2, ENPP5, GLRX, CFI, SAXO1, ACKR1, SEMA7A, C1R, CCDC102B, ITGAX, PAPLN, COLEC10, RUNDC3A, ABCA8, CELSR2, ACSS3, NIBAN2, CAMSAP3, STING1, CLN8, DDIT3, GABRQ, IL17RC, LDB3, SLC12A8, TMEM187, SLC15A4, STAB2, C1S, ZNF467, PDLIM2, ITGA4, LRG1, FREM1, NOCT, NGFR, WNT9B, PTPRR, TMEM220, CCNB1IP1, IRF8, TNFRSF1B, SRGAP1, SERTAD1, MAP4K4, ZCWPW1, CSGALNACT1, IL1RN, FDFT1, CFTR, BACH2, ETV4, SLC38A2, PLEKHG1, PLD1, ACKR4, GSDME, HIVEP3, HOXC13, PIPOX
Column: KVIR_A_2495838_SM2845.xls-PPRV_vs_MOCK-GeneSymbol

Paper: PMC12036488 (part 1 of 2)
